Paper: PMC11202827
Gene lists read by software from the paper's tables and supplementary files (Rummagene). Names were converted to human gene symbols, whatever the organism studied; row order is not kept.

Column: curroncol-31-00223.nxml-Table_1-cGvHD_and_No_cGvHD_n_7
Genes (6): CCL5, FGFBP2, GZMK, IFIT2, PMAIP1, XCL1

Column: curroncol-31-00223.nxml-Table_1-Unnamed_3
Genes (5): AREG, CCL5, GZMB, PRF1, TSC22D3
